Paper: PMC5330112
Source: Rummagene, which extracts columns of genes from supplementary tables. Genes are given as human symbols even where the study used another organism, and not in the table's order.

Column: 40696_2015_Article_9.nxml--Group_of_teams
Caption: also describes the teams and roles that are required during disaster management (see Table **1**)  Disaster management teams and tasks in the ER-HQ of the Japanese GovernmentA: Integration teamsA2A3B: Information teamsB2B3C: Operation teamsC2C3C4C5C6C7C8D: General affairsD2D3D4D5
Genes (10): C2, C3, C4A, C5, C6, C7, DIO2, DIO3, MAB21L3, PLEKHM1
